Source: Rummagene, which extracts columns of genes from supplementary tables. Genes are given as human symbols even where the study used another organism, and not in the table's order.

Genes (1554): A2ML1, AARS1, AARS2, ABCA7, ABCC5, ABCD1, ABCD3, ABCD4, ABCF3, ABHD1, ABHD12B, ABHD4, ABHD6, ABHD8, ABTB1, ACADL, ACBD4, ACBD7, ACCS, ACE, ACOT11, ACOX1, ACOXL, ACTG1, ACTN2, ADAM11, ADAM8, ADAM9, ADAMTS13, ADAMTS18, ADAMTS6, ADARB1, ADCY4, ADD2, ADGB, ADGRB1, ADGRD1, ADGRD2, ADM5, ADRA1B, ADRA2B, AFAP1L1, AFF3, AGAP3, AGAP4, AGAP6, AGAP9, AGBL2, AGMO, AGRN, AIF1L, AJM1, AK1, AKAP8L, AKR1C1, ALAD, ALDH1A3, ALDH2, ALDOB, ALDOC, ALG14, ALKBH4, ALOX12, ALOX12B, ALPP, ALX4, AMER3, AMH, ANAPC2, ANGPT4, ANGPTL4, ANKLE1, ANKRD1, ANKRD13D, ANKRD22, ANKRD23, ANKRD24, ANKRD33B, ANKRD53, ANKRD55, ANKRD6, ANKS3, ANKS6, ANKZF1, ANO1, ANXA2R, ANXA8, AOC2, AP2M1, AP3M2, AP5Z1, APC2, APLP1, APOBEC3F, AQP7, ARC, ARFGAP2, ARHGAP4, ARHGAP45, ARHGEF1, ARHGEF17, ARHGEF2, ARHGEF33, ARHGEF4, ARL4C, ARL6IP4, ARL8A, ARMC5, ARMCX6, ARMH4, ARRDC1, ARRDC2, ARSL, ART5, ARV1, ASAH1, ASB6, ASIP, ASNS, ASPDH, ASPG, ASPHD1, ASPNAT, ASRGL1, ASTN1, ATCAY, ATG13, ATG4B, ATN1, ATOH1, ATP2A1, ATP2B3, ATP5MC3, ATP6AP1, ATP6V0A4, ATP6V1B2, ATP6V1C2, ATP6V1G2, ATXN2L, ATXN7L1, AVPR2, B3GNT4, B3GNT6, B4GALT3, BACH2, BAHD1, BANK1, BARX1, BATF, BCAM, BCL10, BCL6, BDNF, BEX3, BGLAP, BICDL1, BNIP2, BOK, BRD10, BRD2, BRD3, BRD9, BRF1, BRICD5, BST2, BTN1A1, BTN2A1, BTNL9, C11orf68, C11orf91, C12orf56, C12orf76, C15orf40, C16orf86, C19orf81, C1QL4, C1QTNF4, C1RL, C1orf35, C1orf56, C20orf96, C21orf58, C2CD2L, C2CD4C, C2orf68, C3orf18, C3orf62, C5orf46, C5orf52, C8G, C9orf78, CA11, CA3, CACNA1F, CACNA1G, CACNB1, CACNG7, CADM4, CALB1, CALB2, CALCOCO1, CALM1, CALML6, CAMK2B, CAMTA1, CAPN10, CAPN9, CAPRIN2, CARMIL2, CARS1, CATSPER2, CATSPERB, CATSPERG, CATSPERQ, CAV2, CBLN3, CBX7, CCDC127, CCDC142, CCDC154, CCDC183, CCDC187, CCDC40, CCDC47, CCDC77, CCDC78, CCDC8, CCDC81, CCDC9, CCDC9B, CCER2, CCL22, CCNA1, CCNB3, CCR9, CCRL2, CCS, CD177, CD1A, CD1B, CD24, CD36, CD72, CD99L2, CDAN1, CDC25C, CDC26, CDC42SE2, CDH4, CDHR3, CDIPT, CDK10, CDK5R1, CDK5R2, CDK5RAP2, CDK9, CDKN2A, CDR2L, CDS1, CDSN, CEACAM5, CELF1, CELF4, CENPT, CERCAM, CERS1, CFAP157, CFAP65, CFAP96, CHD3, CHGB, CHPF2, CHRNB4, CHST1, CHST13, CHST14, CHST8, CIAO1, CILP, CILP2, CIMAP1D, CLCA1, CLCA4, CLDN11, CLDN23, CLDN6, CLEC17A, CLEC18B, CLEC2L, CLK1, CLK2, CLK3, CLMB, CLPSL2, CLRN3, CLSTN3, CLVS2, CMC1, CNGA3, CNGA4, CNIH2, CNNM3, CNOT7, CNPY3, CNR2, CNTNAP3B, CNTRL, COL26A1, COPG1, COQ10A, COQ2, CORO2B, CORO6, COX11, COX18, COX19, COX4I2, CPA3, CPA4, CPAMD8, CPT1B, CPT1C, CPT2, CRACR2B, CREG2, CRIP2, CRLF1, CRTC2, CRY2, CRYBA4, CRYBB3, CRYGN, CSNK1E, CSRP2, CSTL1, CTC1, CTDSP1, CTNNA1, CTSD, CUL7, CUL9, CUX1, CUX2, CX3CL1, CXCL1, CXCL14, CXCR5, CXXC5, CYP11A1, CYP26A1, CYTH2, CYTH3, DAGLB, DAPK1, DAXX, DCST2, DCTN1, DCTN6, DCX, DDAH1, DDIT3, DDX11, DDX19A, DDX39B, DEAF1, DEF6, DENND4B, DENND6B, DGKD, DHRS7, DHX16, DHX38, DHX58, DIPK1B, DIRAS2, DISP3, DLAT, DLG4, DLGAP3, DLL3, DLX1, DLX2, DMPK, DNAH1, DNAH17, DNAI4, DNAJB13, DNAJB2, DNAJC17, DNAJC28, DNAJC5G, DNASE1L2, DNASE1L3, DNHD1, DOC2A, DOCK3, DPH7, DPP7, DPY19L2, DPYSL4, DPYSL5, DRC9, DRD4, DRGX, DTX1, DUOX1, DUSP22, DUSP5, DUSP9, DVL2, DVL3, DYNLT2, EBF3, EBF4, EDC3, EEF1A2, EEIG1, EEPD1, EFHD1, EFNB3, EGFL7, EGFL8, EGR4, EHD1, EIF2B5, ELFN1, ELL, ELMOD3, ELOVL3, ELOVL6, EMC3, EML2, EMP2, ENDOV, ENKD1, ENO2, ENO3, ENPEP, ENTREP3, EPHB2, EPHX3, ERC2, ERCC3, ERFE, ERI1, ERMAP, ESCO2, ETS2, EXD1, EXD3, EXOC3, EXOC3L1, EXOC3L4, EXTL1, F2RL2, F8A1, FABP4, FABP7, FAHD2A, FAHD2B, FAM110A, FAM117A, FAM131A, FAM135B, FAM151B, FAM156A, FAM167B, FAM171A2, FAM193B, FAM219B, FAM221A, FAM234B, FAM24B, FAM89A, FASTK, FBH1, FBLN7, FBXL5, FBXL8, FBXO16, FCER2, FCRL1, FCRL2, FDFT1, FES, FEV, FGF5, FJX1, FKBP15, FKBP4, FKBP9, FLOT1, FLT1, FLT4, FNDC5, FOXC1, FOXD1, FOXD4, FOXH1, FOXJ2, FOXS1, FSCN2, FSD1, FSTL3, FSTL5, FTCD, FZD3, FZD7, G0S2, GABBR1, GABRD, GABRE, GABRG2, GABRR1, GADD45B, GALNS, GAREM2, GAS2, GATA2, GBGT1, GBP6, GCGR, GDAP1L1, GDE1, GDI1, GGA2, GIGYF1, GJA3, GJB6, GLDN, GLRX, GNAT2, GNG8, GNGT1, GNMT, GOLGA2, GPC1, GPC2, GPR146, GPR15, GPR156, GPR158, GPR162, GPR173, GPR27, GPR78, GPRASP1, GPRC5B, GPSM1, GPX3, GRAMD1B, GRB10, GRID2IP, GRIN2C, GRIN3B, GRIPAP1, GRM4, GRP, GRSF1, GSPT1, GSR, GSTM1, GTF2E2, GTF2H4, GTSF1, GUCA1B, H2AC6, H2AC8, H2BC11, H2BC21, H2BC26, H2BC5, H2BC8, H3-7, H3C10, H3C6, H4C14, H4C8, H4C9, HAMP, HAO2, HAPLN2, HAS1, HCN4, HDAC7, HDC, HES7, HEXB, HEY2, HEYL, HHIPL2, HIGD1A, HIRIP3, HLF, HMGN2, HOMER2, HOMER3, HOXB4, HOXC10, HOXC11, HOXC4, HOXC6, HOXC8, HOXC9, HOXD13, HOXD4, HPCA, HPCAL4, HS6ST3, HSD17B14, HSF4, HSH2D, HSPA1A, HSPA1B, HSPA1L, HYAL1, HYAL4, IDUA, IFI30, IFITM10, IGF1, IGLON5, IGSF1, IGSF11, IGSF9, IL11RA, IL13, IL15RA, IL20RB, IL36R, IL7, INCA1, ING5, INHBB, INPP5D, INPP5E, INSC, INSL3, INSR, INSRR, INTS1, INTS10, INTS3, IQSEC3, IRF7, IRX3, ISL2, ISY1, ISYNA1, ITFG2, ITGA2B, ITLN1, IZUMO1, JAG2, JDP2, JMJD7, JMJD7-PLA2G4B, JPH3, JPH4, KANK4, KANSL3, KAZALD1, KCNC3, KCND1, KCNE4, KCNIP2, KCNIP3, KCNJ11, KCNJ14, KCNJ3, KCNJ8, KCNK9, KCNMB3, KCNN1, KCNQ2, KCNQ3, KCNQ4, KCNQ5, KCNS1, KCP, KCTD1, KCTD13, KCTD7, KCTD9, KDM3A, KEL, KGD4, KIF1A, KIF7, KIFC2, KIRREL2, KLC3, KLF14, KLHDC7B, KLHDC8A, KLHL14, KLHL31, KLHL35, KLK12, KMT5C, KPNA2, KREMEN2, KRI1, KRT15, KRT4, KRTAP5-1, KRTAP5-10, KTI12, L3HYPDH, LAMP5, LARS2, LAT, LBX2, LCAT, LCN1, LDB1, LENG8, LEP, LEPROTL1, LGALS4, LHB, LHX2, LHX5, LHX6, LIMK1, LINGO1, LINGO3, LMAN2L, LMBR1L, LMNTD2, LNP1, LOXL3, LRAT, LRCH4, LRFN1, LRP2, LRRC27, LRRC4C, LRRC56, LRRC59, LRRC61, LRRC8A, LRRN2, LRRN4, LTB4R, LTB4R2, LY6G5C, LZTS1, LZTS2, LZTS3, MAB21L1, MADD, MAFA, MAFK, MAGEF1, MAGEL2, MAN1B1, MAN2A2, MAN2C1, MANF, MAP1LC3C, MAP2, MAP3K10, MAP3K13, MAP3K14, MAP6D1, MAP7D3, MAPK11, MAPK12, MAPK15, MAPK8IP2, MAPK9, MAPKAPK3, MARCHF4, MARCHF6, MARK4, MARVELD1, MAT1A, MATCAP1, MATN1, MC1R, MCCC2, MCHR1, MED10, MEF2B, MEGF6, MEIOSIN, MESP2, METTL25B, METTL27, MFAP1, MFHAS1, MFNG, MICALL2, MID2, MIER2, MIGA2, MIIP, MISFA, MLLT11, MMAA, MMP10, MMP17, MMP3, MMS19, MOB2, MOB3C, MOGS, MORC2, MPC1, MPC2, MPP2, MPRIP, MROH2A, MRPL22, MRPS5, MS4A2, MSL3B, MSRA, MSS51, MTAP, MTHFSD, MTUS1, MUC16, MUCL3, MYH16, MYH3, MYOZ3, N4BP3, NACAD, NAIF1, NALF1, NAT1, NAT2, NAV3, NBDY, NBPF11, NCAN, NCKAP5L, NDC1, NDOR1, NEBL, NECAB2, NEK8, NEK9, NEUROD2, NFATC1, NFATC2IP, NFATC4, NFKB2, NFKBIL1, NFRKB, NGF, NGFR, NGLY1, NHERF2, NHLRC4, NIBAN3, NISCH, NKAIN4, NKX2-2, NKX6-3, NLGN1, NLGN2, NLRP1, NOG, NOL3, NOP14, NOS2, NOTCH3, NOTCH4, NOXA1, NPAS1, NPDC1, NPIPB11, NPR2, NPSR1, NRG1, NRIP2, NRXN1, NSMF, NSUN5, NSUN6, NT5M, NTN5, NTRK1, NTRK2, NUDT17, NUMBL, NXNL2, NXPH1, NYAP1, OAZ2, ODAD1, ODAD2, ODAD3, ODAPH, OGA, OGT, OLFM2, OR13A1, OR2B6, ORC1, OSBPL1A, OTOGL, OVOL3, OXSM, OXTR, P2RX2, P2RX5, P2RY11, P4HA1, PABPC1L, PACSIN1, PADI1, PAFAH2, PAK3, PAK6, PALMD, PAN2, PANX2, PAQR6, PARM1, PARP10, PARP6, PATL2, PAX6, PAXX, PBX4, PBXIP1, PCDHAC1, PCDHB11, PCDHB12, PCDHB2, PCDHB5, PCDHB6, PCED1A, PCGF1, PCNT, PCOLCE2, PCP2, PCSK2, PDE1B, PDE4C, PDE6B, PDSS2, PDZD4, PELI1, PELP1, PEX5L, PFKFB1, PGBDF, PGCKA1, PGF, PGM2, PHACTR3, PHC1, PHF1, PHF2, PHF21A, PHF21B, PHGDH, PHRF1, PI4K2A, PI4K2B, PIANP, PIDD1, PIK3R4, PIP4K2B, PIP5KL1, PJVK, PKHD1, PKN1, PKN3, PLA2G15, PLA2G4B, PLAC1, PLCB2, PLCG2, PLCH2, PLCXD3, PLEC, PLEKHF1, PLEKHG2, PLEKHG4B, PLEKHH3, PLEKHM3, PLIN1, PLIN4, PLPPR3, PLXNA3, PMM2, PMS2, PNLDC1, PNMA8C, PNN, PNPLA7, PODXL, POFUT2, POFUT4, POLG, POLM, POLR2H, POLR3A, PON3, POU3F1, POU3F2, POU3F3, POU4F1, POU6F1, PPA2, PPARGC1A, PPFIA4, PPM1M, PPM1N, PPP1R1A, PPP1R1C, PPP1R26, PPP1R27, PPP1R3E, PPP1R3F, PPP2CB, PPP2R2A, PPP6R1, PRAME, PRDM15, PRELID2, PRG4, PRKAR2A, PRKRIP1, PRMT8, PROCA1, PROKR1, PRR18, PRR22, PRR3, PRR4, PRRT1, PRRT2, PRSS21, PRSS35, PRSS53, PRX, PRXL2A, PSCA, PSMA5, PSMB2, PSMD12, PSORS1C1, PTCH2, PTH1R, PTP4A2, PTPN14, PTPN18, PTPN6, PTPRD, PTPRN, PTPRZ1, PUDP, PXDC1, PYCR2, PYGL, PYGO2, QRFP, QRICH2, QSOX2, RAB17, RAB3IL1, RAB41, RAB6B, RABGAP1, RAD52, RAD9B, RADIL, RAG1, RALGDS, RAP1GAP2, RARA, RASA4B, RASGRP2, RASL10B, RASSF7, RBCK1, RBM17, RBM3, RBM6, RBP7, RCCD1, RD3, REXO4, RFFL, RGL2, RGS11, RGS16, RGS3, RHBDD3, RILPL1, RILPL2, RIMKLB, RIMS4, RIN2, RIPK4, RIPOR1, RND2, RNF112, RNF151, RNF157, RNF207, RNF208, RNF215, RNF216, RNF224, RNF25, RNF32, ROBO3, RORC, RP9, RPL3L, RPL4, RPRM, RPS17, RRAGB, RSPH10B, RSPO4, RTL5, RTL8C, RTN2, RTN4RL2, RTP5, RUMY3, RUNX3, RUSC2, RUSF1, RYR2, S100A5, S100Z, S1PR3, S1PR5, SACS, SALL1, SAPCD1, SART1, SART3, SAXO4, SCG2, SCG3, SCGB2A1, SCN4A, SDHB, SDK2, SEC31B, SEMA4C, SEMA4D, SEMA5B, SEMA6C, SENP8, SEPHS1, SEPTIN4, SEPTIN5, SERHL2, SERPINA1, SERPINE1, SERPINI1, SERTAD2, SETD4, SEZ6, SEZ6L2, SFRP2, SFSWAP, SFTA2, SH3BP5L, SHANK1, SHANK3, SHISA7, SHISAL2A, SHOX, SHOX2, SHQ1, SIAH2, SIGLEC1, SIN3B, SIX1, SIX2, SIX4, SIX5, SKIC2, SKOR1, SLC10A3, SLC12A9, SLC16A8, SLC17A7, SLC18A2, SLC19A1, SLC20A2, SLC23A2, SLC25A45, SLC25A53, SLC27A6, SLC29A4, SLC2A3, SLC2A6, SLC30A3, SLC34A3, SLC35D1, SLC35G2, SLC38A7, SLC39A13, SLC39A14, SLC39A8, SLC43A3, SLC46A2, SLC4A2, SLC4A3, SLC4A4, SLC5A12, SLC6A1, SLC6A15, SLC7A14, SLC7A6OS, SLITRK2, SLITRK4, SLX9, SMARCD3, SMC1B, SMIM10L2B, SMIM45, SMOX, SNAI1, SNAP25, SNAPC3, SNAPC4, SNAPC5, SNCB, SNX7, SORT1, SOX13, SOX7, SP140, SP4, SPA17, SPACDR, SPAG8, SPATA6, SPCS1, SPHK1, SPINK1, SPINK4, SPNS1, SPOCK3, SPOUT1, SPR, SPRN, SPTBN4, SPTBN5, SRD5A1, SRF, SRGAP2B, SRI, SRMS, SRRM3, SRRM4, SSTR2, STAG3, STAT5A, STC2, STEAP1B, STIMATE-MUSTN1, STK25, STK31, STK33, STK35, STPG3, STPG4, STX18, STX1B, STXBP4, SUCLG2, SULT1B1, SUN1, SUPT5H, SUPT7L, SURF6, SUSD4, SUSD5, SVOP, SVOPL, SWI5, SYCE2, SYCP2L, SYN1, SYNGAP1, SYNGR3, SYT1, SYT17, SYT3, SYT4, SYT6, SYT8, TAF1, TAF1C, TAF4B, TAF7L, TAL2, TAOK2, TAS2R38, TAS2R5, TBC1D10B, TBC1D13, TBC1D17, TBC1D8, TBKBP1, TBX19, TBX6, TCEAL5, TCF15, TCF23, TCF7L1, TEKT2, TEKTIP1, TENT4A, TERF2IP, TERT, TEX11, TEX22, TEX52, TFAP2C, TFF1, TGFB2, TH, THBS3, THSD7B, TIGD1, TIGD6, TIGD7, TIMD4, TIMP1, TJAP1, TKTL1, TLCD3B, TLE6, TLX2, TM4SF4, TMC6, TMC8, TMCC2, TMCO6, TMED4, TMEM106A, TMEM121B, TMEM127, TMEM132E, TMEM150A, TMEM165, TMEM184A, TMEM191C, TMEM198, TMEM213, TMEM236, TMEM266, TMEM39A, TMEM59L, TMEM80, TMEM81, TMEM86B, TMEM88, TMIE, TMIGD3, TMOD4, TMPRSS9, TNFRSF13C, TNFRSF19, TNIP3, TNK2, TNNT1, TNNT3, TNPO2, TNRC6A, TOX2, TPD52L1, TPM2, TPPP, TPRA1, TPSG1, TRABD2B, TRAF1, TRAF2, TRAPPC14, TRARG1, TREML2, TREX2, TRIM32, TRIM39, TRIM45, TRIM52, TRIM56, TRIM67, TRIM73, TRIM8, TRIP10, TRIP6, TRMT10B, TRO, TRPM5, TRPV1, TRPV4, TSC1, TSC22D4, TSNAXIP1, TSPAN14, TSPAN9, TSPEAR, TSPYL2, TTC16, TTC21A, TTC38, TUB, TUBA1C, TUBA3D, TUBA4B, TUBG2, TUBGCP6, TULP3, TUT1, TXK, UBAP1L, UBE2D2, UBE2G2, UBE2H, UBQLNL, UBXN8, UCHL1, UCN, UCN3, UGT2A3, UGT2B7, UGT3A2, ULK1, ULK3, UNC5A, UNC79, UNC80, UPK3B, URGCP, USH1G, USP20, USP53, UST, UTS2, VAMP1, VAV2, VAX2, VDAC3, VEGFA, VEGFC, VEGFD, VMA22, VPS18, VPS37A, VPS37D, VPS39, VPS52, VRTN, VWCE, VWDE, WASHC1, WBP1, WBP2NL, WDR5, WDR72, WDR86, WDR91, WFDC10B, WIPF3, WIPI1, WIPI2, WNT16, WNT3A, WRNIP1, WT1, WTIP, XCL1, XG, XPO7, YEATS2, YJEFN3, YJU2B, YPEL3, ZBTB12, ZBTB34, ZBTB48, ZBTB7C, ZC3H12C, ZCCHC3, ZCWPW1, ZDHHC1, ZDHHC11, ZDHHC19, ZDHHC3, ZFAT, ZFR2, ZFTRAF1, ZFYVE19, ZFYVE27, ZG16, ZKSCAN2, ZKSCAN5, ZMAT1, ZMIZ2, ZMYND19, ZNF133, ZNF142, ZNF157, ZNF160, ZNF2, ZNF212, ZNF23, ZNF239, ZNF248, ZNF276, ZNF280A, ZNF282, ZNF316, ZNF335, ZNF33B, ZNF385A, ZNF385C, ZNF394, ZNF398, ZNF408, ZNF467, ZNF496, ZNF514, ZNF552, ZNF556, ZNF592, ZNF594, ZNF618, ZNF646, ZNF653, ZNF676, ZNF692, ZNF736, ZNF746, ZNF768, ZNF777, ZNF778, ZNF783, ZNF804A, ZNF860, ZNF862, ZNG1E, ZP2, ZSCAN21, ZSCAN29
Column: medi-104-e43274-s001.xls-Sheet1-Gene

Genes (316): AAGAB, ABAT, ABCA2, ABCC1, ACACA, ACE2, ACHE, ACP3, ADH1B, ADH1C, ADIPOQ, ADRA1A, ADRA1B, ADRA1D, ADRA2A, ADRA2C, ADRB1, ADRB2, AGTR1, AHR, AHSA1, AKR1B1, AKR1C1, AKR1C3, AKT1, ALG5, ALOX5, ALPI, AMY2A, APC, APOB, APOD, AR, ATP5F1B, BACE1, BAD, BAX, BBC3, BCL2, BCL2L1, BIRC5, CA2, CACNA2D1, CALM1, CASP3, CASP8, CASP9, CAT, CAV1, CCL2, CCNA2, CCNB1, CCND1, CCND2, CD40LG, CDK1, CDK2, CDK4, CDK6, CDK7, CDKN1B, CDKN1C, CDKN2A, CDKN2AIP, CES1, CFLAR, CHEK1, CHEK2, CHRM1, CHRM2, CHRM3, CHRM4, CHRM5, CHRNA2, CHRNA7, CHUK, CLDN4, COL1A1, COL3A1, CRP, CTNNA1, CTNNB1, CTRB1, CTSD, CXCL10, CXCL11, CXCL2, CXCL8, CYCS, CYP19A1, CYP1A1, CYP1A2, CYP1B1, CYP2C9, CYP2E1, CYP3A4, DCAF5, DIO1, DPEP1, DPP4, DRD1, DRD5, DUOX2, E2F1, E2F2, EEF1E1, EGF, EGFR, EGLN1, EIF6, ELK1, ERBB2, ERBB3, ESR1, ESR2, F10, F11R, F2, F2R, F3, F7, FABP5, FAS, FASLG, FASN, FCER2, FN1, FOS, FOSL1, FOSL2, FXYD2, GABBR1, GABRA1, GABRA2, GABRA3, GABRA5, GABRA6, GJA1, GOT1, GPT, GRIA2, GSK3B, GSR, GSTM1, GSTM2, GSTP1, HAS2, HERC5, HIF1A, HK2, HMGCR, HMOX1, HSD11B2, HSD3B1, HSD3B2, HSF1, HSPA5, HSPB1, HTR2A, HTR2C, HTR3A, ICAM1, IFNA1, IFNB1, IFNG, IGF1R, IGF2, IGFBP3, IKBKB, IKBKG, IL10, IL13, IL1A, IL1B, IL2, IL2RA, IL4, IL6, INS, INSR, IRF1, ITGB5, JAK2, JAK3, JUNB, JUP, KCNH2, KCNMA1, KDR, LDLR, LEPR, LITAF, LTA4H, LYZ, MAOA, MAOB, MAP2, MAPK1, MAPK10, MAPK14, MAPK3, MAPK8, MAPK9, MCL1, MDM2, MGAM, MMP1, MMP2, MMP3, MMP9, MPO, MS4A2, MT-ND6, MT2A, MTTP, MYC, NCF1, NCOA1, NCOA2, NFATC1, NFE2L2, NFKBIA, NKX3-1, NOS2, NOS3, NOX5, NPEPPS, NQO1, NR1I2, NR1I3, NR3C1, NR3C2, ODC1, OLR1, OPRD1, OPRM1, PARP1, PCOLCE, PDE10A, PDE3A, PDGFA, PGP, PGR, PIK3CG, PIM1, PKIA, PLAT, PLAU, PLB1, PLIN2, PON1, POR, PPARA, PPARD, PPARG, PPP3CA, PRKACA, PRKCA, PRKCB, PRKCD, PRSS1, PSMD3, PSME3, PTEN, PTGER3, PTGS1, PTGS2, PTPN1, PYGM, RAF1, RASA1, RASSF1, RB1, RELA, RUNX1T1, RUNX2, RXRA, RXRB, SCN5A, SELE, SELP, SERPINE1, SIRT1, SLC2A1, SLC2A4, SLC5A5, SLC6A2, SLC6A3, SLC6A4, SLPI, SMAD3, SMAD7, SOAT1, SOAT2, SOD1, SPP1, SREBF1, STAT1, STAT3, SULT1E1, TDRD7, TEP1, TGFB1, THBD, TIMP2, TNF, TOP1, TOP2A, TP53, TRPM1, TRPM2, TYR, UGT1A1, VCAM1, VEGFA, XIAP
Column: medi-104-e43274-s001.xls-Sheet3-symbol

Genes (10): ADRA1B, CALM1, CDKN2A, CTNNA1, FCER2, GSR, GSTM1, IL13, INSR, MAPK9
Column: medi-104-e43274-s001.xls-Sheet4-Target_name

Paper: PMC12282716
